Paper: PMC13700304
Source: Rummagene, which extracts columns of genes from supplementary tables. Genes are given as human symbols even where the study used another organism, and not in the table's order.

Column: 13058_2026_2347_MOESM2_ESM.xlsx-Supplementary_Table_2-Supplementary_Table_2_List_of_markers_included_in_the_GeoMx_DSP_analysis; 13058_2026_2347_MOESM2_ESM.xlsx-Supp_Table_3_All-Protein; 13058_2026_2347_MOESM2_ESM.xlsx-Supp_Table_3_CK--Protein; 13058_2026_2347_MOESM2_ESM.xlsx-Supp_Table_3_CK-Protein
Genes (26): NCAM1 ESR1 HAVCR2 STING1 CEACAM8 S100B GZMB CD4 CD163 CD68 LAG3 ARG1 IDO1 VSIR PTEN CTLA4 CD276 CD274 CD34 CD8A BCL2 TNFRSF18 FOXP3 SMN1 PTPRC CD14
